Paper: PMC8578880
Source: Rummagene, which extracts columns of genes from supplementary tables. Genes are given as human symbols even where the study used another organism, and not in the table's order.

Column: PHY2-9-e15061.nxml--Unnamed_0
Caption: among cell types depending primarily on their location along the villus crypt axis (Table **3**)  mRNA expression of SARS‐CoV‐2 entry factors as well as amino acid, ion, and mineral transporters in different intestinal cell typesSARS‐CoV‐2 entryACE2TMPRSS2TMPRSS4FURINADAM17Amino acid transportersB0AT1SIT1Ion transportersDRANBCe1NHE3CFTRNKCC1Mineral transportersDMT1FTLIREGHEPHTRPV6PMCA1
Genes (15): TMPRSS4 HEPH ADAM17 CFTR FTL SLC4A4 ATP2B1 TRPV6 SLC26A3 SLC9A3 SLC12A2 ACE2 TMPRSS2 FURIN SIT1
